Gene lists read by software from the paper's tables and supplementary files (Rummagene). Names were converted to human gene symbols, whatever the organism studied; row order is not kept.

Genes (1795): A2M, AAGAB, AASDHPPT, ABCB8, ABCC6, ABCD3, ABHD10, ABHD15, ABHD17B, ABHD18, ABHD5, ABHD6, ABI1, ABITRAM, ABRAXAS1, ABRAXAS2, ACAD8, ACBD3, ACHE, ACSS1, ACTG1, ACTR10, ACTR2, ACTR3, ACYP2, ADAM10, ADAM12, ADAM17, ADAMTS16, ADAT1, ADD1, ADH5, ADK, ADNP, ADNP2, ADO, ADPGK, ADRA2B, ADSS1, AGA, AGAP2, AGFG2, AGGF1, AGMAT, AGO1, AGPAT1, AIF1L, AK2, AKAP10, AKAP11, AKAP13, AKAP17A, AKAP7, AKIRIN1, AKT2, ALDH3A2, ALG13, ALG2, ALPI, ALPK1, AMBP, ANAPC2, ANAPC7, ANGPTL1, ANGPTL4, ANKFY1, ANKRD10, ANKRD13C, ANKRD13D, ANKRD17, ANKRD52, ANKS1B, ANKZF1, ANTXR1, AP1AR, AP1G1, AP1G2, AP1S2, AP5M1, APC, APH1A, API5, APOBEC2, APOL2, APP, APPBP2, AQR, ARF4, ARF6, ARFGAP3, ARFGEF1, ARFIP1, ARFIP2, ARHGAP21, ARHGAP26, ARHGAP27, ARHGAP32, ARHGAP42, ARHGEF1, ARID2, ARID4B, ARID5A, ARL2BP, ARL6IP5, ARL6IP6, ARL8B, ARMC10, ARMH1, ARNT, ARPC5, ARPP19, ARV1, ASAH1, ASCC1, ASIC4, ASPHD1, ASXL2, ATF1, ATF5, ATF6, ATF7, ATF7IP, ATG4C, ATG5, ATM, ATP11A, ATP11B, ATP2A2, ATP2A3, ATP5PB, ATP6AP2, ATP6V1H, ATP9A, ATPAF1, ATXN1, ATXN10, ATXN3, ATXN7L1, AUH, AURKAIP1, AVL9, B2M, B3GNT2, B4GALNT3, B4GALT1, BARD1, BAZ1B, BAZ2A, BBIP1, BBS12, BCAS4, BCKDHB, BCL2L11, BCL6, BCL7B, BCLAF1, BCR, BECN1, BEST1, BET1, BET1L, BEX3, BEX4, BFAR, BHLHE40, BIRC3, BLOC1S3, BLOC1S6, BLTP3B, BMAL1, BMP7, BPNT2, BRAP, BRCC3, BRD10, BRD2, BRD3, BRD3OS, BRI3BP, BRWD3, BTBD18, BTBD7, BTF3L4, BTG2, BZW1, C11orf58, C12orf43, C17orf58, C1QBP, C1orf174, C2orf68, C2orf72, C3orf38, C5orf22, C6orf120, C6orf89, CAAP1, CAB39, CACHD1, CACNA2D4, CADM1, CADM3, CALU, CAMK2D, CAMSAP1, CANX, CAPS, CARD11, CARF, CASK, CASKIN1, CASP8, CAT, CBFB, CCDC126, CCDC28A, CCDC32, CCDC40, CCDC50, CCDC6, CCDC85C, CCDC91, CCIN, CCL22, CCND3, CCNG2, CCNK, CCNL1, CCNT2, CCNY, CCPG1, CCR2, CCT2, CCT6A, CD164, CD200R1, CD4, CD44, CD46, CD47, CD58, CD84, CD9, CDAN1, CDC40, CDC42EP3, CDC42SE1, CDC42SE2, CDC50A, CDC5L, CDH16, CDK12, CDK6, CDK9, CDKN2AIP, CDRT15L2, CDV3, CDYL, CELF2, CENPL, CENPT, CEP120, CEP135, CEP152, CEP20, CEP350, CEP57, CEP68, CFAP65, CFDP1, CGGBP1, CGNL1, CHAMP1, CHD2, CHD4, CHD7, CHD8, CHD9, CHFR, CHMP1B, CHMP2B, CHN2, CHRNA6, CHRNB2, CHRNE, CIAPIN1, CILP2, CIZ1, CLASP1, CLASP2, CLCN7, CLDN16, CLEC4A, CLEC7A, CLINT1, CLIP1, CLYBL, CMTR2, CNBP, CNEP1R1, CNIH1, CNIH4, CNNM2, CNOT1, CNOT11, CNOT2, CNOT4, CNOT6L, CNOT7, CNOT8, CNOT9, CNST, COG6, COG7, COG8, COL17A1, COL7A1, COMMD10, COPS8, COQ9, CPNE6, CPSF2, CR1, CREB1, CRH, CRISPLD2, CRLS1, CRYBB3, CRYL1, CRYZL1, CS, CSGALNACT1, CSNK1A1, CSNK1G3, CTBP2, CTDSPL2, CTNNB1, CTSC, CTSS, CUBN, CUL4A, CUL4B, CUX1, CWC25, CXCR4, CYB5R4, CYP21A2, CYP2A6, CYP4V2, DAAM2, DAPP1, DARS1, DAZAP2, DBH, DCAF13, DCAF16, DCAF17, DCAF8, DCTD, DCTN1, DCTN4, DCUN1D4, DDA1, DDR2, DDX3X, DDX42, DDX51, DEFB1, DELE1, DENND10, DENND2A, DENND4C, DENND6B, DENR, DET1, DHDH, DHX36, DIABLO, DICER1, DIO3, DIP2A, DIPK2B, DIS3, DLAT, DLD, DLGAP4, DLST, DLX3, DMAC2L, DMPK, DNAAF2, DNAJB11, DNAJB9, DNAJC10, DNAJC14, DNAJC16, DNASE1L3, DNM1, DNM2, DOCK4, DPH6, DPP8, DPT, DPYSL4, DR1, DRAXIN, DRD2, DRICH1, DST, DSTN, DSTYK, DTD2, DYNC1H1, DYNLRB1, DYRK1B, E2F3, E2F5, EAF1, EBAG9, EBPL, EDC3, EDIL3, EEF1D, EFS, EID2B, EIF3B, EIF3L, EIF3M, EIF4E, EIF4E3, EIF4G2, ELOA, ELOVL5, ELP2, ELP6, EMC1, EMC4, EML4, EMSY, EMX1, ENDOG, ENDOV, ENOPH1, ENTPD2, ENTPD6, ENY2, EPC1, EPN1, ERBB4, ERBIN, ERCC3, ERCC8, ERG28, ERICH1, ERLEC1, ERLIN2, ERN2, ERO1A, ERP44, ETNK1, ETV4, ETV5, EVI5L, EXOC3, EXOC5, EXOC6, EXOSC6, F2RL1, FAABTP, FAAP100, FAAP20, FABP3, FABP6, FAM110A, FAM131C, FAM170A, FAM174A, FAM181A, FAM184B, FAM204A, FAM3C, FAM43A, FAM81A, FANCF, FAR1, FARSB, FAS, FASTKD3, FBXL12, FBXL14, FBXL18, FBXL20, FBXL5, FBXO11, FBXO22, FBXO28, FBXO33, FBXO8, FBXO9, FBXW7, FCAR, FCF1, FCGR2C, FDX1, FGF18, FGFR1, FGFR1OP2, FGL1, FLI1, FLNB, FLT1, FLT3LG, FNBP1, FNTA, FOLR1, FOXJ1, FOXK2, FOXN3, FOXP1, FOXP3, FPR2, FTCD, FXR1, FYTTD1, G2E3, G3BP1, G3BP2, G6PD, GABBR1, GABPA, GALNT7, GALNT9, GAPVD1, GAREM2, GATAD2B, GATC, GATM, GDE1, GDI2, GFM1, GFM2, GGA1, GGT7, GHDC, GHITM, GINS4, GJB1, GJC2, GKAP1, GLB1L3, GLCCI1, GLIPR1, GLOD4, GLRX3, GLS, GLUD1, GLUD2, GLYR1, GM2A, GMCL1, GMEB1, GNAI3, GNAQ, GNB3, GNB4, GNL3L, GOLGA2, GOLGA7, GOLGB1, GOLM2, GOLPH3, GON4L, GON7, GOPC, GOSR1, GPALPP1, GPATCH2L, GPBP1L1, GPC2, GPCPD1, GPHA2, GPHN, GPR137, GPR27, GPR65, GPSM3, GRAMD4, GRB10, GRIK2, GRIPAP1, GRM2, GSDMB, GSPT2, GTF2H2, GTF3C5, GTSE1, GUCA1B, GZMM, HACD3, HACL1, HADH, HAP1, HAPSTR1, HAUS6, HAVCR2, HAX1, HBP1, HDAC2, HDGFL2, HDIP1, HEATR3, HEATR5A, HEATR5B, HECA, HELB, HERC4, HERPUD1, HHEX, HIBADH, HIF1AN, HIGD1A, HIPK2, HIPK3, HIRIP3, HLA-DPA1, HMGCR, HMGXB4, HNMT, HNRNPC, HNRNPDL, HNRNPH1, HNRNPM, HNRNPUL1, HOPX, HOXB2, HPN, HPS3, HR, HSF1, HSF2BP, HSP90AB1, HSPA14, HSPD1, HSPH1, HTR7, HYCC2, IBA57, IBTK, ID2, IDH3A, IDS, IER5, IFNGR1, IFNGR2, IFRD1, IFT22, IGDCC3, IGHMBP2, IGIP, IGSF9B, IKBIP, IKZF1, IL13RA1, IL18BP, IL1R2, ILRUN, IMPACT, INF2, ING4, INPP4A, INSIG1, INSIG2, INTS1, INTS10, INTS14, INTS9, IPO13, IQCN, IQSEC2, IRAG2, IRAK3, IRF8, ISG20, ITGA4, ITGB1, ITPR1, ITSN2, JAK1, JAK2, JAK3, JKAMP, KANK2, KATNBL1, KBTBD2, KBTBD4, KCNC4, KCNE3, KCNK3, KCP, KCTD12, KCTD18, KCTD5, KDELR2, KDM2A, KHSRP, KIF1B, KIF3B, KIF5B, KLC4, KLF4, KLF7, KLF9, KLHDC10, KLHDC8A, KLHL20, KLHL28, KLHL36, KLHL42, KLHL7, KLHL9, KMT2A, KRABD2, KRAS, KRCC1, KRIT1, LACTB2, LARP1, LARP4, LARS1, LCMT2, LDAH, LIG4, LILRA2, LIN52, LIN7C, LINS1, LIX1L, LMBR1, LMBRD1, LMBRD2, LMNA, LNPEP, LNPK, LOXL2, LPIN1, LPP, LPXN, LRATD2, LRBA, LRCH3, LRRC37A3, LRRC8C, LRRFIP1, LRRFIP2, LSMEM1, LTAP1, LTBP4, LUC7L, LUC7L2, LUZP1, LYPLA1, LYRM4, LYSET, LYSMD2, LYZ, M6PR, MACF1, MAEA, MAF, MAGI1, MAGT1, MALT1, MAML2, MAN1A2, MAN2A1, MAN2A2, MANEA, MAOB, MAP1A, MAP2K4, MAP3K1, MAP3K2, MAP3K7, MAP3K8, MAPK9, MAPKAPK5, MAPRE1, MAPRE2, MARS2, MAST4, MAT2A, MAT2B, MAU2, MAVS, MBD2, MBD4, MBIP, MBNL1, MBP, MC1R, MCFD2, MCL1, MCRS1, MCTP2, MDM4, ME2, MEA1, MEAF6, MED1, MED13, MED13L, MED18, MED21, MED23, MED27, MED28, MED29, MED30, MED4, MEF2A, MEF2C, MEGF9, MELTF, MESP1, METTL21A, MFGE8, MFN1, MFSD11, MFSD8, MGA, MGAT2, MIA, MIDEAS, MIER3, MIGA1, MINDY1, MKRN2, MLLT10, MLLT11, MLX, MMP28, MNX1, MOAP1, MOB1A, MOB3B, MOGAT2, MON1A, MORF4L1, MOSMO, MOSPD2, MPZL2, MREG, MRM1, MROH7, MRPL19, MRPL30, MRPL42, MRPL50, MRPS10, MRPS11, MS4A6A, MSI2, MT-CO2, MT-ND2, MT-ND4, MT-ND6, MTFR1, MTM1, MTMR1, MTMR2, MTNAP1, MTO1, MTPAP, MTRF1L, MTSS1, MTUS2, MUC20, MUC3B, MYCBP2, MYCN, MYO9B, MYOD1, MYORG, MZT2B, NAA15, NAA40, NAA50, NADK2, NAIP, NAMPT, NAP1L1, NAPB, NAPEPLD, NCBP1, NCK1, NCOA2, NDC1, NDFIP2, NDUFS1, NDUFS4, NECAP1, NECAP2, NEDD1, NEDD9, NEK4, NENF, NF1, NFKBIB, NFYA, NFYB, NICN1, NIN, NIP7, NIPSNAP2, NIPSNAP3A, NIT1, NKTR, NLGN3, NLK, NLRP1, NMD3, NMT2, NNT, NOAZFP, NOC4L, NOL9, NONO, NOP16, NPHP4, NPR3, NPTN, NPY5R, NR2C2, NR3C1, NR5A1, NRBF2, NRIP2, NRP2, NSD3, NSG2, NSMCE3, NSMCE4A, NSMF, NSUN4, NT5DC1, NTAQ1, NTN5, NUCKS1, NUDT13, NUDT6, NUDT7, NUFIP1, NUMBL, NUP188, NUS1, NUTM2F, NXPE3, NXPH3, NXT2, OAT, OBSCN, OCIAD1, OGFOD1, OGFRL1, OGT, OR4D1, ORAI2, ORC5, OSBPL11, OSGIN1, OSGIN2, OSTC, OTOR, OTUB2, OTULIN, OXR1, OXTR, P2RX6, P2RY10, P4HA2, PACC1, PACRGL, PACSIN2, PACSIN3, PADI2, PAFAH1B1, PAFAH1B2, PAFAH2, PAGR1, PAIP2, PAK2, PALLD, PALM3, PANK2, PAPOLA, PAPOLG, PARP10, PARP15, PATL1, PAXBP1, PBXIP1, PCBD2, PCBP3, PCGF1, PCMT1, PCNP, PDCD6IP, PDE1B, PDE3B, PDE4B, PDE7A, PDE8A, PDGFC, PDIA6, PDK4, PDLIM5, PDP1, PDXDC1, PEBP1, PECR, PERM1, PEX12, PEX2, PEX3, PEX7, PGGT1B, PGK1, PGM2, PHF20, PHF20L1, PHF7, PHLPP2, PHTF2, PICALM, PIGF, PIGM, PIGR, PIGY, PIK3AP1, PIK3C3, PIK3CG, PIK3R5, PIP4P2, PIP5K1A, PKHD1, PKM, PKN1, PLA2G12A, PLA2G4F, PLA2G7, PLAGL1, PLAUR, PLCB1, PLEKHA3, PLEKHA4, PLEKHB1, PLEKHF2, PLEKHG3, PLEKHG5, PLPPR3, PLXDC1, PMAIP1, PNRC1, PNRC2, PODNL1, POGZ, POLE3, POLH, POLK, POLR1B, POLR2L, POLR3A, POLR3E, PON2, POPDC2, POT1, POU5F1B, PPARA, PPFIA3, PPID, PPIF, PPM1K, PPP1R12A, PPP1R12C, PPP1R15B, PPP1R17, PPP1R3B, PPP1R8, PPP2CA, PPP2R1B, PPP2R2A, PPP2R5E, PPP6R1, PPP6R2, PPTC7, PQBP1, PRDM11, PRDX3, PRELID3B, PRG3, PRKAB1, PRKACB, PRKAG2, PRKAR1A, PRKAR1B, PRKAR2A, PRKCA, PRKCB, PRKCH, PRKCSH, PRKD3, PRKRA, PRM3, PRMT2, PRMT6, PRMT8, PRNP, PROK2, PRP4K, PRPF18, PRR12, PRRC2A, PRRT3, PRSS53, PRXL2A, PSD4, PSEN1, PSMB4, PSMD10, PSMD11, PSMD12, PSME3, PSPC1, PTEN, PTER, PTGDR, PTGER1, PTGS2, PTOV1, PTP4A1, PTP4A2, PTPN11, PTPN22, PTPN23, PTPN7, PTPRC, PTPRD, PTPRH, PTPRO, PXK, QRSL1, QSOX2, R3HDM1, RAB14, RAB18, RAB1A, RAB22A, RAB28, RAB29, RAB30, RAB39B, RAB3IP, RAB40B, RAB5A, RAB6A, RAB8B, RAB9A, RABEP1, RABGAP1, RAC1, RAD1, RAD18, RAE1, RALB, RALGAPA1, RALGAPA2, RALGPS1, RAMAC, RANBP9, RAP1GAP, RAP2B, RAPGEF2, RASA1, RASA2, RASGRF1, RASSF5, RBBP4, RBBP5, RBBP6, RBM15, RBM15B, RBM22, RBM25, RBM3, RBM4, RBM47, RBM7, RBM8A, RC3H2, RCN2, RCOR2, RDH11, RDX, RECQL4, RECQL5, REL, RELCH, REPS1, RER1, RERE, REST, REV1, REXO1, RFC1, RFC3, RFWD3, RHAG, RHEB, RHNO1, RHOA, RHOQ, RICTOR, RIOX1, RMDN2, RMP64, RNF113A, RNF125, RNF130, RNF145, RNF170, RNF207, RNF213, RNFT1, RNGTT, RNPC3, RO60, ROCK1, RP2, RPAP3, RPL18, RPL27A, RPL35A, RPP14, RPRD1A, RPS10, RPS12, RPS15, RPS2, RPS23, RRAS2, RSBN1, RSBN1L, RSKR, RSPRY1, RSU1, RTCA, RTF2, RTN4IP1, RUFY2, RYBP, RYK, S100A14, S1PR1, SACK1G, SAE1, SAMD4B, SARDH, SAT1, SATB1, SBNO1, SCAF11, SCAMP1, SCARB2, SCFD1, SCLT1, SCOC, SCP2, SCRN3, SDHD, SDK2, SEC23A, SEC23IP, SEC24A, SEC31A, SECISBP2L, SEH1L, SELENOT, SEMA7A, SENP2, SENP7, SERBP1, SERP1, SERPINB9, SERPINI1, SERTAD2, SETBP1, SETD5, SETDB2, SETX, SEZ6L2, SF3A2, SF3B3, SFRP1, SFT2D3, SFTPB, SFTPC, SGPP1, SH2B1, SH2B3, SH2D1B, SH3BGRL, SHISAL2A, SHOC1, SHOX2, SIAH1, SIGLEC10, SKAP2, SLBP, SLC15A4, SLC16A7, SLC20A2, SLC22A31, SLC23A3, SLC25A16, SLC25A40, SLC25A43, SLC26A6, SLC30A1, SLC30A5, SLC32A1, SLC33A1, SLC35A3, SLC35B3, SLC35B4, SLC35D2, SLC35E1, SLC35F5, SLC38A10, SLC38A9, SLC39A6, SLC5A5, SLC5A8, SLC5A9, SLC9A5, SLC9D1, SLF2, SLMAP, SMAD4, SMAD6, SMAD7, SMAP1, SMARCA2, SMARCA4, SMARCB1, SMARCC2, SMARCD2, SMCHD1, SMCR8, SMG5, SMG6, SMIM14, SMIM15, SMIM7, SMO, SMPD1, SMURF1, SNAP23, SNAP29, SNAPC3, SNRPA1, SNTB2, SNX10, SNX13, SNX19, SNX2, SNX24, SNX5, SNX6, SOAT1, SOCS5, SON, SORL1, SOS2, SP1, SP6, SPAG9, SPART, SPATA33, SPCS1, SPEN, SPG11, SPOP, SPOPL, SPPL3, SPRTN, SPSB1, SPSB4, SPTLC1, SPTLC2, SQSTM1, SREBF2, SREK1IP1, SRGAP2B, SRGN, SRP72, SRPK2, SRSF1, SRSF10, SRSF11, SRSF2, SRSF3, SRSF4, SRSF5, SS18, SSBP2, SSR1, SSR3, ST3GAL6, ST8SIA4, STAM2, STARD4, STEAP4, STEEP1, STIM2, STK26, STK38, STK38L, STOX2, STRN, STX11, STX16, STX17, STX3, STX7, STYX, SULT4A1, SUMF2, SUMO2, SUMO3, SUPT6H, SURF4, SUV39H1, SUZ12, SVIL, SWAP70, SYMPK, SYN1, SYNPO2, SYPL1, SYTL3, TAB2, TACC2, TADA3, TAF1B, TAF8, TAF9B, TAGLN, TANK, TAOK1, TASOR2, TBATA, TBC1D16, TBCC, TBL1XR1, TBX2, TBX4, TCF3, TCF4, TCOF1, TECR, TEPSIN, TERF2, TET3, TFAP2D, TFB2M, TFDP2, TFEC, TFR2, TGDS, TGFB1, TGIF1, THADA, THEMIS, THOP1, TIA1, TIGAR, TIGD1, TIMM17A, TIMM23, TIMM50, TLE4, TLK1, TLK2, TLN1, TLNRD1, TLR1, TLR2, TLR4, TLR8, TM2D1, TM2D3, TM6SF1, TM6SF2, TM9SF2, TMCO1, TMED10, TMED2, TMEM106B, TMEM106C, TMEM128, TMEM134, TMEM161B, TMEM168, TMEM170A, TMEM185A, TMEM203, TMEM214, TMEM230, TMEM239, TMEM245, TMEM38B, TMEM41A, TMEM43, TMEM50B, TMEM63A, TMEM64, TMEM70, TMEM88, TMEM92, TMF1, TMOD3, TMTC4, TMX1, TNFRSF19, TNKS2, TNPO1, TNPO3, TNRC18, TOB2, TOMM22, TOR1AIP1, TOR2A, TOR3A, TP53, TP53AIP1, TPCN2, TPD52, TPGS1, TPI1, TPM2, TPM3, TPSAB1, TRAK1, TRAM1, TRAPPC1, TRAPPC10, TRAPPC11, TRAPPC13, TRAPPC2L, TRDMT1, TRIM15, TRIM2, TRIM23, TRIM28, TRIM32, TRIM4, TRIM50, TRIM65, TRIM8, TRIOBP, TRIP6, TRIR, TRMT10B, TRMT11, TRMT2B, TRO, TRPM7, TSEN15, TSHZ2, TSN, TSPAN12, TSPAN14, TSPAN16, TSPAN3, TSPYL5, TSR1, TTBK2, TTC17, TTC27, TTC5, TTC9B, TTC9C, TTF1, TTF2, TTL, TTLL5, TTLL9, TTYH2, TUBB, TUBD1, TUBGCP4, TUG1, TXNDC12, U2SURP, UACA, UBA1, UBA6, UBAP2L, UBE2B, UBE2D1, UBE2D2, UBE2D3, UBE2D4, UBE2G1, UBE2J1, UBE2N, UBE2W, UBE3A, UBE4B, UBL3, UBQLN4, UBR4, UBTD2, UBTF, UBXN2B, UBXN4, UBXN7, UBXN8, UCHL5, UEVLD, UFL1, UFM1, UGP2, ULK2, ULK4, UNK, UNKL, UPF1, UPRT, USF3, USP14, USP2, USP28, USP31, USP34, USP36, USP38, USP42, USP46, USP7, USP9X, UVSSA, VAMP2, VAMP3, VAMP4, VANGL1, VASN, VAV3, VEZF1, VGLL4, VIPR2, VMA22, VPS13D, VPS35, VPS37A, VTA1, WARS2, WBP11, WDR19, WDR20, WDR4, WDR45B, WDR48, WDR77, WNK1, WNT10A, WNT7B, WSB1, WTAP, WWP2, XAB2, XAGE3, XBP1, XIAP, XPNPEP3, XPO7, XRCC1, XRCC3, XRCC6, XRN2, XYLT2, YAF2, YEATS4, YJEFN3, YRDC, YTHDF2, YTHDF3, YWHAE, YWHAZ, YY1, ZAN, ZBED3, ZBTB1, ZBTB18, ZBTB20, ZBTB43, ZBTB44, ZC2HC1A, ZC3H7A, ZCCHC10, ZCCHC3, ZCCHC9, ZCWPW1, ZDHHC13, ZDHHC21, ZDHHC8, ZEB1, ZFAND1, ZFAND5, ZFP3, ZFP36L2, ZFP41, ZFP90, ZFR, ZFYVE21, ZKSCAN1, ZKSCAN4, ZKSCAN5, ZMYND11, ZMYND8, ZNF117, ZNF12, ZNF136, ZNF146, ZNF160, ZNF175, ZNF207, ZNF224, ZNF235, ZNF24, ZNF250, ZNF264, ZNF277, ZNF280D, ZNF304, ZNF316, ZNF318, ZNF346, ZNF398, ZNF408, ZNF419, ZNF426, ZNF43, ZNF430, ZNF439, ZNF44, ZNF440, ZNF45, ZNF451, ZNF493, ZNF500, ZNF548, ZNF551, ZNF554, ZNF555, ZNF562, ZNF565, ZNF566, ZNF567, ZNF580, ZNF592, ZNF615, ZNF626, ZNF644, ZNF652, ZNF655, ZNF688, ZNF70, ZNF706, ZNF708, ZNF721, ZNF747, ZNF75D, ZNF765, ZNF777, ZNF80, ZNF805, ZNF836, ZNF879, ZNF880, ZNF92, ZNF93, ZNRF2, ZP1, ZSCAN9
Column: mmc2.xlsx-KurianGeneList-Symbol
Caption: Supplementary Material (Excel)

Genes (17): CEACAM4, CFLAR, DUSP1, EPOR, GZMK, IFNGR1, ITGAX, MAPK9, NAMPT, NKTR, PSEN1, RARA, RHEB, RNF130, RXRA, RYBP, SLC25A37
Column: mmc2.xlsx-kSortGeneList-Genes
Caption: Supplementary Material (Excel)

Genes (53): ACTR3B, ADAMTSL5, AHDC1, AK9, AMY2B, AP4S1, ARMCX4, ARPP19, BDH2, BRF2, BTD, CACHD1, CDK11B, CMTM3, COL5A2, COPS6, DACT1, DCTPP1, DMAP1, ELF3, FICD, HCST, HNRNPA2B1, LGALS1, LRIG1, MERTK, MFSD6L, MPP7, NECAB3, PSMB1, RAB30, RAD23B, RBM6, RPLP1, RPP21, S100A5, SETDB2, SNRPF, SPESP1, STX17, SUPT5H, SYVN1, TADA3, TP53BP1, UBAC2, UCN, USP21, WHRN, ZMYM6, ZNF138, ZNF354A, ZNF436, ZNF841
Column: mmc6.xlsx-genes_associated_clin-Genes
Caption: Supplementary Material (Excel)

Genes (60): ACTR3B, ADAMTSL5, AHDC1, AK9, AMY2B, ANGPT1, AP4S1, ARMCX4, ARPP19, BDH2, BRF2, BTD, CACHD1, CDK11B, CMTM3, COL5A2, COPS6, CTSF, DACT1, DCTPP1, DMAP1, ELF3, F8A1, FAM194C, FICD, GTF2H2, HCST, HNRNPA2B1, ITIH4, ITLN2, LGALS1, LRIG1, MFSD6L, MPP7, NECAB3, PSMB1, RAB30, RAD23B, RBM6, RPLP1, RPP21, S100A5, SETDB2, SNRPF, SPESP1, STX17, SUPT5H, SYVN1, TADA3, TP53BP1, UBAC2, UCN, USP21, WHRN, ZMYM6, ZNF138, ZNF354A, ZNF436, ZNF502, ZNF841
Column: mmc7.xlsx-results_noncoding-Genes_cod
Caption: Supplementary Material (Excel)

Genes (61): ACTR3B, ADAMTSL5, AHDC1, AK9, AMY2B, ANGPT1, AP4S1, ARMCX4, ARPP19, BDH2, BRF2, BTD, CACHD1, CDK11B, CMTM3, COL5A2, COPS6, CTSF, DACT1, DCTPP1, DMAP1, ELF3, F8A1, FAM194C, FICD, GTF2H2, HCST, HNRNPA2B1, ITIH4, ITLN2, LGALS1, LRIG1, MERTK, MFSD6L, MPP7, NECAB3, PSMB1, RAB30, RAD23B, RBM6, RPLP1, RPP21, S100A5, SETDB2, SNRPF, SPESP1, STX17, SUPT5H, SYVN1, TADA3, TP53BP1, UBAC2, UCN, USP21, WHRN, ZMYM6, ZNF138, ZNF354A, ZNF436, ZNF502, ZNF841
Column: mmc4.xlsx-results_AMR_CMR_STA_ENET_correc-name; mmc3.xlsx-AMR_CMR_STA_ENET_cod_non_coding-name
Caption: Supplementary Material (Excel)

Genes (1066): ABCB8, ABCC10, ABHD3, ABTB1, ACAD10, ACCS, ACIN1, ACP6, ACSL4, ACSS1, ACTR3B, ACYP2, ADAR, ADD1, ADH5, ADK, ADPGK, AFDN, AFG2A, AFG3L2, AFTPH, AGO2, AGPAT3, AKAP5, ALDH1B1, ALG5, ALKBH8, AMBRA1, AMPD3, AMY2B, ANAPC11, ANKHD1, ANKHD1-EIF4EBP3, ANKLE2, ANKMY1, ANKRA2, ANKRD13A, ANKRD6, ANXA2, AP1B1, AP3S2, APAF1, APC, APEX2, API5, APLP2, APOL3, APPL2, ARAP1, AREL1, ARF6, ARFGAP1, ARFGAP2, ARHGAP17, ARHGAP24, ARHGEF1, ARHGEF2, ARHGEF7, ARID1B, ARID2, ARL14EP, ARL4C, ARL6IP5, ARL8B, ARMC8, ARNT, ARPC2, ARPC5L, ARSG, ASB8, ASPH, ASXL1, ATF7, ATF7IP, ATG16L2, ATG7, ATG9A, ATOX1, ATP11A, ATP1B1, ATP6V0A1, ATPAF2, ATXN1, ATXN10, ATXN2, ATXN3, ATXN7, ATXN7L3B, AVL9, B3GALT6, B4GALT4, B4GALT7, BAZ2A, BBIP1, BCAS3, BCDIN3D, BCR, BDH2, BICD2, BICRA, BIN1, BIN3, BLCAP, BMS1, BORCS8, BRD4, BRD8, BRD9, BTK, C17orf67, C1QTNF3, C2CD2, C2CD2L, C6orf163, CABIN1, CAMK2G, CAMTA2, CAPN10, CAPN5, CARD8, CASP10, CASP2, CAST, CBL, CBR4, CCDC30, CCDC32, CCDC57, CCDC69, CCDC97, CCL4, CCM2, CCND3, CCR5, CCZ1, CD163, CD2, CD22, CD33, CD47, CD99L2, CDH26, CDHR3, CDK12, CDK5RAP2, CEACAM8, CEMIP2, CEP72, CERS5, CFAP70, CFL1, CHD3, CHFR, CHST11, CHTF8, CHURC1, CIAPIN1, CIITA, CIPC, CISH, CIZ1, CKAP2, CKLF-CMTM1, CLEC16A, CLIP1, CLK3, CLTC, CMIP, CMSS1, CMTM3, CMTM7, CNIH4, CNNM2, CNOT1, COIL, COMT, COQ5, CORO1C, COX15, CPSF4, CRLS1, CRTC1, CRTC2, CRY2, CS, CSF1, CSK, CSNK1D, CSRP1, CSTB, CSTF2T, CTDNEP1, CTR9, CTSA, CTSK, CTSW, CUEDC1, CUX1, CYB561A3, CYB5R5, CYBC1, CYTH1, DAGLB, DAPK2, DAZAP1, DBF4B, DCPS, DCTN2, DCTN4, DDB2, DDX11, DDX17, DDX23, DDX60L, DENND1A, DENND3, DGCR2, DGKG, DGKZ, DHRS1, DHRS12, DHRS7B, DIAPH1, DIDO1, DIS3, DLG1, DLGAP4, DMXL2, DNAJA2, DNHD1, DNM2, DOCK2, DOCK8, DOCK9, DOLK, DPEP2, DRG2, DROSHA, DTNBP1, DUSP11, ECHDC2, ECHS1, ECI2, EDRF1, EEF1A1, EEPD1, EFCAB12, EID2, EIF2B1, EIF3I, EIPR1, ELF2, ELMO1, ELMOD3, EMC7, EML4, ENDOV, EOMES, EP400, EPG5, EPN1, EPN2, EPRS1, EPS15L1, ERCC3, ERGIC1, ERGIC3, ERICH1, ESRRA, ETFB, EVA1C, EXOC3, EXOC4, EXOC7, EXT2, EZH1, F8A1, FAABTP, FAAP20, FAH, FAM193A, FAM193B, FAM229A, FAM3A, FAM3C, FAM53C, FANCF, FASLG, FBXL17, FBXL20, FBXL8, FCF1, FCHSD1, FCRL1, FEN1, FGD2, FGD3, FGFBP2, FHIP1B, FHIT, FICD, FKBP15, FKBP1A, FKBP5, FLI1, FMN1, FNBP4, FOXJ3, FOXP1, FTSJ3, FUS, GAK, GALNS, GANC, GARIN1A, GDI2, GDPD5, GEMIN8, GET1, GGCX, GIMAP7, GIT2, GLE1, GLRX, GLYCTK, GNB1, GNB1L, GNB5, GNG2, GNL1, GNPTAB, GON4L, GOT2, GPBP1L1, GPR107, GPR155, GPR75, GRAMD1B, GRB10, GRB2, GRHPR, GSAP, GSN, GSTZ1, GTF2F1, GTF3C3, GTPBP2, GXYLT1, GZMA, GZMB, GZMH, H3C11, HADHB, HAUS2, HAVCR2, HCLS1, HCST, HDAC4, HDAC7, HECTD4, HEMK1, HERC3, HERC4, HERC6, HERPUD1, HEXA, HIKESHI, HIRIP3, HIVEP1, HM13, HMBOX1, HMGCL, HNRNPA0, HNRNPA2B1, HNRNPUL2, HOMER1, HPCAL1, HSPA4, HSPE1, IARS1, IARS2, IDH1, IDH2, IDH3A, IDS, IFFO1, IFI44, IFT122, IFT27, IGF1R, IKBKB, IKZF1, IL10RA, IL11RA, IL15, IL18BP, IL1R1, IL1R2, ILKAP, INPP4A, INTS11, INTS8, IQCE, IQGAP1, IQSEC1, IRAK4, ISG15, ISG20, ITFG2, ITIH4, ITPR1, ITPRIP, JDP2, JRKL, KANSL1, KAT6A, KAT7, KATNIP, KBTBD3, KCNC4, KCND1, KCNE1, KCTD13, KDM2A, KDM3A, KDM4A, KDM4B, KHDC4, KIF21B, KLC1, KLHDC4, KLHL11, KLHL6, KLHL8, KLHL9, KLRB1, KMT2B, KMT2C, KMT5A, KRT10, KSR1, L3MBTL1, LARP4B, LASP1, LBHD1, LCP2, LDLRAD4, LEMD2, LEO1, LGALS9, LIMK1, LMBR1, LPIN1, LPP, LRCH3, LRMDA, LRP10, LRRC27, LRRC37B, LRRC69, LSM10, LSM5, LTN1, LTO1, LYST, MAB21L3, MACROH2A1, MAML1, MAN1C1, MAN2B2, MANBA, MANEA, MAP2K1, MAP2K6, MAP2K7, MAP3K3, MAP3K4, MAP4K2, MAP4K4, MARK2, MARK3, MATR3, MAU2, MAX, MBD6, MBLAC2, MBNL1, MBP, MCM3AP, MCM6, MCU, MDM2, MECP2, MED10, MED15, MEGF6, MEMO1, METTL22, MFGE8, MFSD11, MFSD6L, MGAM2, MGST3, MICAL1, MICAL3, MIDEAS, MIER2, MINDY1, MITD1, MLLT1, MLYCD, MOB2, MPHOSPH8, MPHOSPH9, MPP7, MPV17, MRPL16, MRPL20, MRPL35, MRPS15, MRPS17, MRPS23, MRPS28, MRPS6, MRRF, MRTFA, MTDH, MTMR14, MTMR3, MUC16, MUL1, MVB12A, MVB12B, MX1, MYBL1, MYD88, MYO18A, N4BP1, N4BP2L2, NBEAL2, NCBP2AS2, NCF2, NCKAP5L, NCOA6, NCOR1, NCOR2, NCSTN, NDRG1, NDUFA10, NDUFB8, NDUFC2, NECAP2, NEDD9, NEK1, NF1, NFAT5, NFATC1, NFKBIB, NFYC, NIFK, NIN, NIPSNAP2, NISCH, NLRC5, NLRP1, NOD1, NOL4L, NOL7, NOP14, NOP58, NOP9, NPIPB4, NPM1, NPTN, NR6A1, NRAS, NRDE2, NSD2, NSUN2, NTNG2, NUAK2, NUCKS1, NUCLEOLIN, NUDC, NUDCD3, NUP98, OAS3, OGA, OGG1, OGT, OLFM4, OR52K2, OSBPL2, OSBPL9, OXCT1, P4HTM, PABPC1L, PACS1, PACSIN2, PAK4, PANK2, PANX1, PARP1, PARP15, PARP6, PARP9, PARVG, PATZ1, PBX3, PCBP2, PCID2, PCK2, PCSK7, PCYOX1L, PDCD6IP, PDCL, PDIA4, PDIA6, PDK1, PDLIM2, PDLIM7, PDPR, PDRG1, PEBP1, PELP1, PFDN4, PGLS, PHAX, PHF11, PHF12, PHF21A, PHF8, PHKB, PHTF1, PHYKPL, PIGO, PIGS, PIK3CB, PIK3IP1, PIK3R5, PISD, PITPNB, PKM, PKN1, PKP4, PLAGL1, PLEKHM3, PLEKHO1, PMF1, PML, PMM1, PMM2, PMS2, PNN, PNPLA2, POC1B, POFUT4, POGZ, POLR3D, POLR3E, POLR3GL, POM121C, POU5F2, PPA2, PPCDC, PPFIA1, PPFIBP2, PPHLN1, PPIL2, PPM1F, PPM1G, PPM1K, PPP1R12B, PPP1R12C, PPP2R2D, PPP4R1, PPP6R3, PRDM15, PRDM2, PRF1, PRKAB1, PRKACA, PRKAG2, PRKCH, PRKCZ, PRMT2IP, PRMT6, PROCR, PRR12, PRR13, PRR5, PRSS23, PSMA2, PSMC1, PSMD11, PSMD9, PSMG4, PSTPIP1, PTDSS1, PTDSS2, PTK2, PTK2B, PTPN6, PTTG2, PWP1, PXK, PXN, PXYLP1, PYCR2, R3HDM1, R3HDM2, RAB29, RAB5B, RABL2A, RABL2B, RALGPS1, RALY, RANBP3, RANGAP1, RAPGEF6, RAPGEFL1, RASGRP3, RBCK1, RBM14-RBM4, RBM15, RBM19, RBM22, RBM33, RBM47, RBM5, RBMS1, RCSD1, RDH10, RDH5, REM2, REPIN1, REPS2, RER1, RERE, RETREG3, RFFL, RFT1, RGS3, RIC1, RIN3, RIPOR2, RMC1, RNF113A, RNF121, RNF167, RNF31, RNF41, RNPEP, RNPS1, ROPN1L, RPF1, RPL10, RPL7A, RPLP1, RPS6KA4, RPS6KA5, RREB1, RTCB, RUNX1, RYK, S1PR1, SAMD4B, SAMD8, SAP30BP, SARM1, SBF2, SCD5, SCLY, SCPEP1, SDF2L1, SEC14L1, SEC23A, SECISBP2, SEMA4B, SEMA4D, SENP5, SERPINB6, SET, SETD5, SF1, SFXN5, SGPP1, SGSH, SGTA, SH2D1A, SH3TC1, SHISA7, SIGMAR1, SIK3, SIKE1, SIN3B, SIPA1L1, SIPA1L3, SIRAL1, SIRPD, SKI, SLAMF6, SLC12A6, SLC19A1, SLC25A17, SLC25A44, SLC26A2, SLC2A9, SLC35B3, SLC35E2B, SLC35E3, SLC35H1, SLC36A1, SLC38A7, SLC41A1, SLC60A2, SLC6A6, SLFN5, SLMAP, SMARCA4, SMARCC2, SMARCD1, SMG1, SMYD3, SNIP1, SNRK, SNRPA1, SNRPD1, SNRPF, SNX14, SNX15, SOCS1, SP100, SP110, SP2, SPG11, SPIDR, SPN, SPRYD4, SQSTM1, SRCAP, SREBF1, SRGAP2, SRPK1, SRPK2, SRRM2, ST6GAL1, STAMBPL1, STIM1, STIMATE-MUSTN1, STK35, STK40, STRADA, STRIP1, STRN4, SUCLA2, SULF2, SUN1, SUSD6, SYVN1, SZT2, TACC1, TACC3, TACSTD2, TADA3, TAFA2, TAGLN, TAMM41, TANC2, TANGO2, TAS2R3, TAS2R60, TBC1D10A, TBC1D10B, TBC1D20, TBC1D2B, TBX21, TBXAS1, TCAF1, TCF25, TCF7, TCN1, TCOF1, TEP1, TEX261, TFEB, TGOLN2, THUMPD1, TIAM2, TIGAR, TIMP2, TIPE1, TM2D1, TM9SF4, TMCO6, TMEM106A, TMEM11, TMEM131L, TMEM134, TMEM165, TMEM179B, TMEM184B, TMEM186, TMEM203, TMEM222, TMEM234, TMEM242, TMEM273, TMEM62, TMEM63A, TMLHE, TMX3, TNIP1, TNRC18, TNRC6B, TOMM20, TOMM34, TOMM70, TOP3A, TP53I11, TPD52L2, TPGS1, TPGS2, TPK1, TPM3, TPP1, TRAF3IP2, TRAF3IP3, TRAF5, TRAFD1, TRAK1, TRAPPC10, TRAPPC11, TRAPPC9, TRIM62, TRIO, TRMT2B, TRMT44, TRPM7, TSC22D4, TSPAN14, TSR1, TSR2, TTC17, TTC38, TTC7A, TTL, TTLL3, TUBGCP3, TUBGCP4, TUT4, TUT7, TVP23C, TXNRD2, UBA1, UBAC2, UBAP1L, UBAP2L, UBE2I, UBE2J2, UBE2Q1, UBE2Z, UBE3B, UBFD1, UBP1, UCP2, UFD1, UFL1, UHMK1, UNKL, UPB1, UPP1, UQCC5, URGCP, URM1, USF2, USP3, USP39, USP40, USP48, UTP3, UXS1, VAC14, VAMP1, VAMP2, VAPB, VCL, VEGFA, VIPR1, VOPP1, VPS13D, VPS26C, VPS37B, VPS37C, VPS39, VPS53, VPS72, VPS8, VRK3, WASF2, WASHC2C, WBP2, WDFY4, WDPCP, WDR20, WDR27, WDR82, WDTC1, WIPI1, WWP2, XRRA1, YARS1, YIPF5, YME1L1, YTHDF1, YY1AP1, ZBP1, ZBTB16, ZBTB2, ZBTB38, ZBTB7B, ZC2HC1A, ZC3H3, ZCCHC2, ZCCHC3, ZCRB1, ZDHHC13, ZDHHC16, ZDHHC8, ZFAND3, ZFP41, ZFP90, ZMIZ1, ZMYND8, ZNF107, ZNF160, ZNF195, ZNF227, ZNF277, ZNF346, ZNF410, ZNF426, ZNF43, ZNF432, ZNF444, ZNF445, ZNF493, ZNF496, ZNF516, ZNF525, ZNF577, ZNF600, ZNF614, ZNF655, ZNF682, ZNF7, ZNF746, ZNF76, ZNF789, ZNF830, ZNF875, ZNF91, ZSCAN5A, ZSWIM8, ZXDC, ZYX
Column: mmc5.xlsx-SuppTableS2-gene
Caption: Supplementary Material (Excel)

Genes (221): ABTB1, ACSS1, AFDN, ALG5, ANKLE2, APC, API5, APLP2, ARAP1, ARHGEF7, ARL4C, ARL8B, ARPC5L, ASPH, ASXL1, ATXN1, BAZ2A, BIN1, BMS1, BRD4, C2CD2, CAMK2G, CARD8, CASP2, CBL, CBR4, CD22, CD47, CDK12, CHD3, CHST11, CHURC1, CIAPIN1, CIITA, CIZ1, CNIH4, CNOT1, CRTC1, CS, DDB2, DGKZ, DHRS12, DIDO1, DLG1, DOCK9, DOLK, ELF2, EML4, EPG5, ERGIC1, EXOC7, FAM3C, FCF1, FCRL1, FMN1, FOXP1, FTSJ3, FUS, GDPD5, GEMIN8, GNL1, GRB2, GTF3C3, GXYLT1, HAUS2, HEMK1, HERC4, HSPA4, IARS1, IDH2, IDH3A, IDS, IGF1R, IKZF1, IL10RA, IL11RA, INPP4A, INTS11, IQGAP1, ITFG2, ITIH4, ITPR1, KDM3A, KHDC4, KIF21B, KLHL8, L3MBTL1, LMBR1, LPIN1, LPP, LRCH3, MAX, MBNL1, MCM6, MDM2, MICAL3, MPHOSPH8, MPHOSPH9, MPP7, MRTFA, MTMR3, N4BP1, N4BP2L2, NCF2, NCOR1, NDUFB8, NEDD9, NF1, NFYC, NIN, NISCH, NLRC5, NOP14, NPM1, NSD2, NSUN2, NUCKS1, NUCLEOLIN, OGA, OGT, PACSIN2, PANX1, PBX3, PCBP2, PCID2, PDIA6, PEBP1, PHF21A, PHF8, PIK3CB, PNN, POLR3E, PPA2, PPHLN1, PPIL2, PPM1K, PRDM15, PRDM2, PRKAG2, PRKCH, PRSS23, PSMD11, PWP1, PXK, RALGPS1, RBCK1, RBM15, REPIN1, RIN3, RNF41, RPL10, RREB1, SBF2, SCD5, SCLY, SET, SETD5, SIK3, SLC38A7, SLC41A1, SLC6A6, SMARCA4, SMARCC2, SMARCD1, SNRK, SNRPA1, SP2, SQSTM1, SRCAP, SRPK2, SRRM2, STAMBPL1, STK35, STK40, SUN1, SYVN1, TACC1, TBC1D2B, TBXAS1, TCF25, TCF7, TCOF1, TGOLN2, THUMPD1, TIMP2, TMEM165, TMEM234, TMEM63A, TMLHE, TNIP1, TNRC18, TOP3A, TP53I11, TPP1, TRAK1, TRIO, TRPM7, TSC22D4, TTC17, TUBGCP3, TUT7, UBAP2L, UBE2I, UBFD1, UNKL, USF2, VAC14, VAMP1, WDR27, WDTC1, WIPI1, YARS1, ZCCHC3, ZCRB1, ZFAND3, ZMIZ1, ZMYND8, ZNF655, ZNF7, ZNF789, ZXDC
Column: mmc5.xlsx-SuppTableS2-Validation_L_Li_et_al_2012_reference_28
Caption: Supplementary Material (Excel)

Genes (181): ABCB8, ACSS1, ACYP2, ADD1, ADH5, ADPGK, APC, API5, ARF6, ARHGEF1, ARID2, ARL6IP5, ARL8B, ARNT, ATF7, ATF7IP, ATP11A, ATXN1, ATXN10, ATXN3, AVL9, BAZ2A, BBIP1, BCR, CCDC32, CCND3, CD47, CDK12, CHFR, CIAPIN1, CIZ1, CLIP1, CNIH4, CNNM2, CNOT1, CRLS1, CS, CUX1, DCTN4, DIS3, DLGAP4, DNM2, EML4, ENDOV, EPN1, ERCC3, ERICH1, EXOC3, FAABTP, FAM3C, FANCF, FBXL20, FCF1, FLI1, FOXP1, GDI2, GON4L, GPBP1L1, GRB10, HAVCR2, HERC4, HERPUD1, HIRIP3, IDH3A, IDS, IKZF1, IL18BP, IL1R2, INPP4A, ISG20, ITPR1, KCNC4, KDM2A, KLHL9, LMBR1, LPIN1, LPP, LRCH3, MANEA, MAU2, MBNL1, MBP, MFGE8, MFSD11, MIDEAS, MINDY1, NECAP2, NEDD9, NF1, NFKBIB, NIN, NIPSNAP2, NLRP1, NPTN, NUCKS1, OGT, PACSIN2, PANK2, PARP15, PDCD6IP, PDIA6, PEBP1, PIK3R5, PKM, PKN1, PLAGL1, POGZ, POLR3E, PPM1K, PPP1R12C, PRKAB1, PRKAG2, PRKCH, PRMT6, PRR12, PSMD11, PXK, R3HDM1, RALGPS1, RBM15, RBM22, RBM47, RER1, RERE, RNF113A, RYK, S1PR1, SAMD4B, SEC23A, SETD5, SGPP1, SLC35B3, SLMAP, SMARCA4, SMARCC2, SNRPA1, SPG11, SQSTM1, SRPK2, TADA3, TAGLN, TCOF1, TM2D1, TMEM134, TMEM203, TMEM63A, TNRC18, TPGS1, TPM3, TRAK1, TRAPPC10, TRAPPC11, TRMT2B, TRPM7, TSPAN14, TSR1, TTC17, TTL, TUBGCP4, UBA1, UBAP2L, UFL1, UNKL, VAMP2, VPS13D, WDR20, WWP2, ZC2HC1A, ZCCHC3, ZDHHC13, ZDHHC8, ZFP41, ZFP90, ZMYND8, ZNF160, ZNF277, ZNF346, ZNF426, ZNF43, ZNF493, ZNF655
Column: mmc5.xlsx-SuppTableS2-Validation_S_M_Kurian_et_al_2014_reference_26
Caption: Supplementary Material (Excel)

Genes (127): ABHD16A, ACTR3B, ADAMTSL5, AHDC1, AK9, AKR7A3, ALOX5AP, AMY2B, ANGPT1, AP4S1, ARMCX4, ARPP19, ATG13, BBS1, BDH2, BICRA, BOD1, BRF2, BTD, BTK, CACHD1, CAPG, CDK11B, CLEC18B, CMTM3, COL5A2, COPS6, CPM, CRLS1, CTSF, CTSW, DACT1, DCTPP1, DMAP1, DNAJC12, DNAJC14, ELF3, EPN2, F5, F8A1, FAM194C, FAM209A, FCHSD1, FERRY3, FICD, FKBP9, FMNL3, GDPD5, GET1, GTF2H2, HCST, HIKESHI, HNRNPA2B1, ITIH4, ITLN2, KRTCAP3, LGALS1, LRIG1, LRRIQ3, MAN1B1, MANBA, MAP4K2, MCTS1, MCU, MERTK, METTL25B, MFSD6L, MPP7, MRPL34, NCR3, NECAB3, NMUR1, NPTN, PIGS, PPP1R8, PRKAG2, PSMB1, R3HCC1, RAB30, RAD23B, RBM33, RBM6, RELN, RFFL, RFPL2, ROM1, RPLP1, RPP21, S100A5, SERP2, SETDB2, SIK1, SIN3B, SLC25A30, SNRPF, SOAT2, SPESP1, SPIDR, STX17, SUPT5H, SUSD3, SYVN1, TACSTD2, TADA3, TCAF1, TIMM9, TP53BP1, TRIM32, TRPC3, TSPAN3, TTL, UBAC2, UCN, USP21, WDR20, WHRN, ZMYM6, ZNF138, ZNF334, ZNF341, ZNF346, ZNF354A, ZNF436, ZNF502, ZNF565, ZNF608, ZNF841
Column: mmc3.xlsx-AMR_CMR_STA_ENET_coding-name
Caption: Supplementary Material (Excel)

Genes (15): ADAMTSL5, AK9, CBX3, DSE, MEDAG, NECAB3, RAB30, RBM6, SCAND1, STX17, TP53BP1, TSPAN3, USP21, WHRN, ZMYM6
Column: mmc3.xlsx-AMR_CMR_ENET_coding_non_coding-name
Caption: Supplementary Material (Excel)

Paper: PMC7569686 (part 2 of 4)
